Paper: PMC11201840
Source: Rummagene, which extracts columns of genes from supplementary tables. Genes are given as human symbols even where the study used another organism, and not in the table's order.

Column: biomolecules-14-00630.nxml-Table_1-Gene_Symbol
Genes (9): STAT3 CREB1 JUN RELA AKT1 TP53 BCL2 TNF IL6

Column: biomolecules-14-00630.nxml-Table_2-Protein
Genes (9): FOS JUN HSP90AA1 TP53 TNF ADORA1 BCL2 AKT1 MAPK3
